Paper: PMC6107480
Gene lists read by software from the paper's tables and supplementary files (Rummagene). Names were converted to human gene symbols, whatever the organism studied; row order is not kept.

Column: 41388_2018_273_MOESM3_ESM.xlsx-SILAC_RIME_Replicates_1_2_3-Gene_names
Caption: KMT**2**  Supplemental Table 2
Genes (477): ABCB9 ACP1 ACTN3 ADNP AGTPBP1 AHCY AHDC1 AHNAK AKAP17A AKAP8L ALB ALDOA ALYREF AMDHD2 ANXA1 ARG1 ASB12 ASS1 ATP5F1B ATXN2L BCAS2 BCLAF1 BMS1 BOP1 BRAT1 BUB3 C11orf98 CACYBP CALML5 CARD6 CASP14 CAT CBFA2T3 CBX1 CBX3 CBX5 CCAR2 CCDC30 CCDC86 CCT2 CCT3 CDC37 CDK4 CEBPZ CEMIP CENPB CHD4 CHTOP CIRBP CLIC3 CLTC COL1A1 CPNE3 CPSF6 CPSF7 CRIP2 CRNKL1 CSE1L CSRP1 CSTF1 CTBP1 CTNNA1 DCAF7 DCD DDX1 DDX10 DDX17 DDX18 DDX21 DDX24 DDX27 DDX31 DDX42 DDX46 DDX47 DDX5 DDX54 DDX56 DHRS4 DHX15 DHX9 DNAJA1 DSC1 DSG1 DSP DUSP22 DYNLL1 EBNA1BP2 EEF1D EEF1G EEF2 EIF4A1 EIF4A3 EIF4H EIF5A ELAVL1 EML4 ENO1 EPAS1 EPPK1 ERF ERH ESR1 ESRP1 ESRRA EWSR1 EXOSC4 FABP5 FASN FAU FBL FBRS FEN1 FKBP4 FLG2 FLNA FLNB FOXA1 FTSJ3 FUBP1 FUBP3 FUS GALNT8 GAPDH GATA3 GNL3 GRB2 GREB1 GREB1L GRHL2 GRWD1 GSE1 GTF2I GTF3C1 GTF3C2 GTF3C3 GTF3C4 GTF3C5 GTPBP4 H1-0 H1-10 H1-2 H1-5 H3-7 H4C1 HAL HAT1 HDAC1 HDAC2 HDLBP HMG20B HMGB1 HMGB2 HMGB3 HNRNPA0 HNRNPA2B1 HNRNPA3 HNRNPAB HNRNPD HNRNPDL HNRNPF HNRNPH1 HNRNPH2 HNRNPH3 HNRNPK HNRNPL HNRNPM HNRNPR HNRNPU HNRNPUL1 HOXC13 HRNR HSD17B4 HSP90AA1 HSP90AB1 HSPA6 HSPA8 HSPB1 ILF2 ILF3 JUP KDM1A KHDRBS1 KHSRP KRT1 KRT10 KRT13 KRT14 KRT16 KRT17 KRT18 KRT19 KRT2 KRT4 KRT5 KRT6A KRT6C KRT77 KRT78 KRT8 KRT80 KRT82 KRT9 LDB1 LGALS3 LMNA LMNB1 MACROH2A1 MAD1L1 MATR3 MBNL1 MCM3 MCM4 MCM7 MDC1 MLF2 MOCS3 MRTO4 MSH6 MTA2 MTPN MYBBP1A MYEF2 MYH14 MYH9 MYL6 MYNN NACA NACC1 NACC2 NAP1L4 NAT10 NCOA3 NCOA5 NCOR2 NFIC NHERF1 NOC2L NOL6 NOLC1 NONO NOP2 NOP53 NOP56 NOP58 NOP9 NOSIP NPM1 NPM3 NR2F6 NRIP1 NUCLEOLIN NUDT16L1 NUDT21 NUMA1 OGT OTUB1 PABPN1 PARN PARP1 PATZ1 PCBP1 PCBP2 PDCD6 PDIA3 PES1 PFKL PFN1 PGK1 PHB1 PHB2 PHEX PIAS3 PKM PKP1 PLEC PPFIBP1 PPIA PRDX1 PRDX2 PRDX5 PRKDC PRMT1 PRP4K PRPF19 PRPF40A PRPF6 PRPF8 PSMA4 PSMA5 PSMB1 PSMD6 PSPC1 PTBP1 PTBP3 PWP2 RACK1 RAE1 RALY RAN RAVER1 RBBP4 RBM14 RBM19 RBM28 RBM3 RBM34 RBM39 RBM4 RBM8A RCC1 RCC2 RIOX1 RNF216 RNH1 RPA1 RPF2 RPL10A RPL11 RPL12 RPL13 RPL14 RPL15 RPL18 RPL19 RPL21 RPL22 RPL23A RPL24 RPL27 RPL27A RPL29 RPL3 RPL30 RPL32 RPL34 RPL35 RPL35A RPL36 RPL4 RPL5 RPL6 RPL7 RPL7A RPL7L1 RPL8 RPL9 RPN1 RPS11 RPS13 RPS14 RPS15A RPS18 RPS2 RPS20 RPS21 RPS23 RPS24 RPS25 RPS26 RPS28 RPS3 RPS3A RPS4X RPS5 RPS6 RPS7 RPS8 RPS9 RPSA RRP1 RRP12 RRP1B RRP9 RSL1D1 RTCB RTF2 RUNX1 RXRA RXRB S100A9 SAFB SARNP SART3 SBNO2 SEC22B SEC31A SEC63 SERBP1 SERPINB12 SF1 SF3B1 SF3B3 SF3B4 SFPQ SLTM SMARCC2 SMARCD2 SMARCE1 SND1 SNRNP200 SNRNP70 SNRPD1 SNRPD2 SNRPD3 SNRPF SNU13 SRRM2 SRSF1 SRSF2 SRSF3 SRSF6 SRSF7 SRSF9 STIP1 STRN STUB1 SUB1 SUGT1 SULT1C2 SUMO1 SUPT16H SURF6 SYNCRIP TAF15 TARDBP TBL3 TBX2 TCF12 TELO2 TFAP2D TFAP4 TGM2 TGM3 THRAP3 TKT TLE1 TLE3 TMPO TOP1 TPM1 TRA2B TRAFD1 TRIM24 TRIM28 TRIM33 TRMT112 TRPS1 TSEN34 TUBB TUBB3 TUFM TXNDC17 U2AF1 UBN1 UBR2 UBTF UGDH VANGL1 WDHD1 WDR46 WDR55 XPO1 XRCC5 XRCC6 XRN2 YLPM1 YWHAB YWHAE YWHAG YWHAZ ZC3H14 ZMYM2 ZMYM3 ZNF217 ZNF326 ZNF638

Column: 41388_2018_273_MOESM4_ESM.docx-0-Gene
Caption: to parental cells that could explain the rapid outgrowth in hormone-deprived media (Supplemental Table **3**)  Supplemental Table 3
Genes (21): ABL1 ATRX BRD4 CHEK2 ERBB4 FGF3 GATA3 H1-2 IRS1 KEAP1 MAP3K13 NBN PHOX2B PIK3C2G PIK3CA PTPRD RPTOR SF3B1 SPOP TBX3 ZFHX3
